Gene lists read by software from the paper's tables and supplementary files (Rummagene). Names were converted to human gene symbols, whatever the organism studied; row order is not kept.

Genes (6): C4A C3 C5 C7 C2 C12orf57
Column: OB-023-D5OB00663E-s001.pdf-5-Atom_2

Genes (5): C4A C3 C5 C9 C6
Column: OB-023-D5OB00663E-s001.pdf-5-Atom_3

Genes (7): C9 C12orf57 C7 C2 C6 C3 C5
Column: OB-023-D5OB00663E-s001.pdf-6-C8

Genes (6): C7 C9 C5 C4A C6 C3
Column: OB-023-D5OB00663E-s001.pdf-8-Atom_3; OB-023-D5OB00663E-s001.pdf-9-Atom_4

Genes (5): C5 C6 C7 C9 C4A
Column: OB-023-D5OB00663E-s001.pdf-9-Atom_3

Genes (5): C6 C9 C2 C3 C7
Column: OB-023-D5OB00663E-s001.pdf-10-Atom_4

Genes (6): C5 C6 C4A C3 C12orf57 C7
Column: OB-023-D5OB00663E-s001.pdf-10-Atom_6

Genes (6): C7 C9 C6 C2 C4A C5
Column: OB-023-D5OB00663E-s001.pdf-10-Atom_7

Genes (6): C6 C4A C12orf57 C3 C2 C9
Column: OB-023-D5OB00663E-s001.pdf-11-Atom_3

Paper: PMC12407491
